Gene lists read by software from the paper's tables and supplementary files (Rummagene). Names were converted to human gene symbols, whatever the organism studied; row order is not kept.

Genes (6): ABCB1, FZD7, GAPDH, SULT4A1, TCF7L2, WNT2B
Column: tp201716a.nxml--Gene
Caption: custom-made primers were purchased from Qiagen (Hilden, Germany) and Eurofins Genomics (Ebersberg, Germany), respectively (**Table 2**)  Primers used for real-time PCR experimentsWNT2BSULT4A1ABCB1TCF7L2FZD7GAPDH

Paper: PMC5416664
